Paper: PMC8171103
Gene lists read by software from the paper's tables and supplementary files (Rummagene). Names were converted to human gene symbols, whatever the organism studied; row order is not kept.

Column: thnov11p6766.nxml--Regulators
Caption: (Table **1**)  Post-translational modifications of mammalian mitochondrial dynamics-related proteinsCDK1PKADNA-PKcsO-GlcNAc transferase orOGTMAPLSENP5March5ERKPINK1USP30NR4A1
Genes (7): PINK1, CDK1, NR4A1, SENP5, USP30, PRKDC, MUL1
